Source: Rummagene, which extracts columns of genes from supplementary tables. Genes are given as human symbols even where the study used another organism, and not in the table's order.

Genes (7): IFI16, IFIT3, ISG15, NMI, OAS1, OASL, ZC3HAV1
Column: fmicb-11-00124.nxml--Target_ISG
Caption: and additionally discovered that ICP0 is not the only protein involved in IFI16 degradation (**Table 1**)  Viral antagonists of interferon-stimulated genes (ISGs)IFI16ZAPIFIT3NMIISG15OAS1OASL

Paper: PMC7018705
